Paper: PMC8655097 (part 1 of 2)
Source: Rummagene, which extracts columns of genes from supplementary tables. Genes are given as human symbols even where the study used another organism, and not in the table's order.

Column: Table_2.xlsx-geneDEsign_results-Unnamed_1; Table_2.xlsx-Sheet1-Gene_stable_ID
Caption: Click here for additional data file
Genes (2302): AADACL3 AAMDC ABCA1 ABCA13 ABCA3 ABCA7 ABCC1 ABCD1 ABCE1 ABCG4 ABHD12B ABHD15 ABHD8 ABLIM1 ACAA2 ACCS ACER1 ACHE ACOX2 ACP7 ACSBG1 ACSS1 ACTBL2 ACTG2 ACVR1C ACVRL1 ADA2 ADAM12 ADAM19 ADAM21 ADAM8 ADAMTS1 ADAMTS14 ADAMTS17 ADAMTS4 ADAMTS6 ADAMTS7 ADAMTS9 ADAMTSL3 ADAP2 ADAT2 ADCY3 ADCY4 ADCY5 ADGRD2 ADGRF1 ADGRG6 ADH6 ADH7 ADHFE1 ADORA2B ADRA1B AEBP1 AGAP2 AGBL1 AGMAT AGPAT5 AGXT AHRR AIFM3 AK7 AKAP12 AKR1B10 AKR1B15 AKR1C2 AKR1C3 ALDH1A1 ALDH1L2 ALDH3A1 ALDH3B1 ALDH3B2 ALDH8A1 ALDOC ALK ALKAL1 ALKBH2 ALOX12B ALOX15B ALOX5AP ALPK2 AMER1 AMTN AMZ1 ANAPC1 ANG ANGPTL4 ANK1 ANK2 ANK3 ANKK1 ANKLE1 ANKMY2 ANKRD2 ANKRD35 ANKRD36B ANKRD36C ANKRD6 ANKS1B ANKS6 ANLN ANO4 ANO6 ANOS1 ANPEP ANTXR2 ANXA6 AOC1 AOC2 APBA2 APCDD1 APLN APOBEC3G APOBR APOL1 APOL4 APOL6 AQP11 AQP5 ARC ARFGAP3 ARHGAP22 ARHGAP27 ARHGAP31 ARHGEF17 ARHGEF38 ARHGEF40 ARL4A ARL6IP5 ARMH4 ARPC1B ARSD ARSG ARSI ARSJ ARVCF ASF1B ASIC1 ASIC3 ASNS ASPNAT ASPRV1 ASS1 ASTL ASTN1 ATAD2 ATAD5 ATF7IP2 ATG9B ATIC ATOSB ATP10B ATP8A2 ATP8B2 ATRIP ATXN7 AVPI1 AXL AZIN2 B3GNT3 B4GALNT1 BAG1 BARD1 BARX2 BBOX1 BBS9 BCAM BCAS4 BCL11B BCL2 BCL2A1 BCL2L10 BCL6 BCS1L BDKRB1 BDKRB2 BEAN1 BEND6 BEST1 BEST2 BEX1 BHLHA15 BICDL1 BIRC3 BLACAT1 BLM BLNK BMAL1 BMERB1 BMF BMP6 BNIP3L BOLA2B BOP1 BPGM BPIFC BRCA1 BRCA2 BRI3BP BRICD5 BRIX1 BRSK2 BTBD19 BTC BTK BTN3A1 BTN3A3 BUB1 BUB1B BZW2 C11orf91 C16orf95 C19orf18 C1QTNF1 C1QTNF6 C1orf210 C1orf54 C20orf204 C2CD4A C2CD4C C3 C3AR1 C3orf18 C5orf46 C6orf163 C8G CA11 CA12 CA14 CA2 CA8 CA9 CABLES1 CABLES2 CABP1 CACNA1A CADM4 CADPS2 CALB2 CALCA CALCB CALCOCO1 CALHM5 CALML3 CALML5 CALR CALU CAMK1D CAMK1G CAND2 CANX CAPN11 CAPN3 CAPN8 CAPNS2 CAPS CARD11 CARD14 CARD18 CARD6 CARMIL3 CASKIN1 CASP14 CASTOR1 CAVIN2 CAVIN3 CBLB CBLN3 CBS CC2D2A CCDC102A CCDC107 CCDC125 CCDC138 CCDC148 CCDC149 CCDC152 CCDC154 CCDC163 CCDC170 CCDC171 CCDC177 CCDC200 CCDC3 CCDC51 CCDC62 CCDC78 CCDC8 CCDC80 CCDC81 CCIN CCN2 CCNA1 CCNA2 CCNE2 CCNG2 CCNJL CCNL2 CCNO CCNP CCR1 CCR2 CCR3 CCR5 CD163 CD163L1 CD164L2 CD22 CD226 CD248 CD276 CD40 CD72 CD74 CDC20 CDC25A CDC45 CDC6 CDC7 CDCA2 CDCA5 CDCA7 CDH15 CDK1 CDK18 CDK2AP2 CDK3 CDK4 CDK5R2 CDK5RAP3 CDKL1 CDKL2 CDON CDR2L CDT1 CEACAM5 CEBPA CEBPD CELF5 CELSR2 CEND1 CENPH CENPK CENPM CENPN CENPQ CENPU CEP112 CEP170 CEP55 CEP70 CERKL CES1 CES3 CFAP300 CFAP43 CFAP54 CFAP92 CFH CGA CHAC1 CHAC2 CHAF1A CHAF1B CHEK1 CHEK2 CHI3L2 CHKB CHML CHODL CHP2 CHPT1 CHRNA10 CHRNA5 CHRNA9 CHST15 CHTF18 CIDEA CIITA CILP2 CKAP2L CLCA4 CLCF1 CLDN1 CLDN14 CLDN17 CLDN4 CLDN9 CLEC18B CLEC2B CLEC2D CLGN CLIP2 CLMP CLSPN CLYBL CMKLR2 CMPK2 CMTM3 CMTM8 CNGB1 CNKSR3 CNNM1 CNPY3 CNRIP1 CNTD1 CNTN3 CNTNAP1 COA4 COL10A1 COL17A1 COL1A2 COL22A1 COL3A1 COL4A3 COL4A4 COL5A1 COL5A3 COL6A3 COL7A1 COQ8A CORO1A CORO2B CORO6 COX6B2 COXFA4L3 CPA4 CPA6 CPAMD8 CPE CPLX1 CPT1B CPT1C CREBRF CREG2 CRELD1 CRELD2 CRMP1 CRY1 CRYAB CRYGS CSE1L CSF1R CSF2 CSF2RB CSF3 CSGALNACT1 CSGALNACT2 CSKMT CSMD2 CSPG4 CST6 CSTF3 CTHRC1 CTIF CTSF CTSH CTSS CTSV CTXN1 CUEDC1 CUTC CX3CL1 CXCL1 CXCL10 CXCL11 CXCL3 CXCL5 CXCL8 CXCR2 CXCR6 CYB5R5 CYFIP2 CYGB CYP19A1 CYP1B1 CYP27B1 CYP2E1 CYP39A1 CYP3A5 CYP4F11 CYP4F12 CYP4F22 CYP4F3 CYRIA CYSRT1 DAB2 DACT1 DACT2 DAP DAPL1 DBP DCBLD2 DCDC2 DCDC2C DCLRE1B DCN DDB2 DDIAS DDIT4L DDN DDX10 DDX11 DDX21 DDX60 DEFB1 DEFB103A DEFB103B DEK DENND2A DENND3 DEPP1 DERL2 DGAT2 DGKI DHFR DHODH DHPS DHRS12 DHRS2 DHX58 DIAPH3 DKC1 DKK3 DKK4 DLGAP3 DLX2 DLX3 DMGDH DMKN DMPK DNA2 DNAAF8 DNAH8 DNAI3 DNAJB11 DNAJB9 DNAJC10 DNAJC22 DNAJC3 DNASE1 DNASE1L2 DNMT1 DOCK11 DOK1 DOK7 DONSON DORIP1 DPF1 DPF3 DPP4 DPYSL2 DQX1 DRC2 DRC8 DSC1 DSCAM DSCC1 DSG1 DSG4 DTL DTX4 DUOX1 DUSP14 DUSP2 DUSP4 DUSP9 DYNC2I2 DYNLT4 DYSF DZIP1L E2F1 E2F2 E2F8 EAF2 EBI3 EBNA1BP2 ECHDC3 ECM2 EDAR EDEM1 EDN2 EEF1AKMT3 EEF2KMT EFCAB12 EFCAB13 EFEMP1 EFNA3 EFNB3 EFR3B EFS EGLN2 EGLN3 EGR1 EGR2 EGR3 EHD1 ELF5 ELL3 ELN EME1 EMP2 EMP3 EMX2 EN1 ENC1 ENGASE ENKUR ENO3 ENPP4 ENTPD3 ENTPD8 ENTREP1 EPB41L1 EPB41L3 EPHA4 EPHB6 EPHX4 EPOR ERAP1 ERAP2 ERBB4 ERCC6L ERO1B ERP44 ERVMER34-1 ERVV-1 ERVV-2 ESAM ESCO2 ESF1 ESM1 ESPL1 ESYT3 ETV1 EVA1A EVA1C EVC EVPLL EXO1 EXOSC2 EXOSC5 EZH2 F8A3 FABP5 FABP6 FADS3 FAM111B FAM114A1 FAM131B FAM162A FAM167B FAM171B FAM174B FAM181B FAM216A FAM227A FAM228B FAM241B FAM25A FAM25C FAM25G FAM3D FAM43A FAM89B FANCA FANCD2 FANCE FANCI FANCL FANCM FAP FARP1 FARSB FAT2 FAT4 FAXDC2 FBL FBLN1 FBN1 FBP1 FBXL16 FBXL2 FBXO16 FBXO17 FBXO32 FBXO5 FCGBP FCRLA FEN1 FER1L6 FERMT1 FETUB FFAR2 FGD3 FGD6 FGF5 FGFBP1 FGFR1 FGFR2 FGFR3 FGFR4 FHL1 FHOD3 FICD FIRRM FKBP10 FKBP14 FKBP1A FKBP1B FKBP1C FKBP5 FLG FLG2 FLI1 FLNC FLT1 FLVCR2 FMNL1 FMNL3 FN1 FN3K FNBP1L FNDC11 FNDC3B FNDC4 FOS FOSB FOSL2 FOXA1 FOXD1 FOXD2 FOXL2 FOXL2NB FOXM1 FOXN1 FOXQ1 FOXRED2 FREM1 FRG1 FRMD3 FRMPD3 FRMPD4 FRRS1 FSTL1 FSTL4 FUT4 FUT8 FUZ FXYD5 FZD1 FZD2 FZD4 G0S2 GABARAPL1 GABRA3 GAD1 GAL3ST4 GALK1 GALNT12 GAREM1 GARIN1A GAS6 GAS7 GASK1A GASK1B GAST GATA5 GBA3 GBP6 GCKR GCNT3 GDF15 GDNF GDPD5 GEM GEMIN4 GEMIN5 GEMIN6 GET4 GFI1 GFPT1 GFPT2 GGNBP2 GGT6 GINS1 GINS2 GINS4 GIPC2 GIPR GJA4 GJA5 GJB2 GJB6 GKN1 GLB1L2 GLDC GLI2 GLIS2 GLRX GLT8D2 GMNN GMPPA GMPS GNAI2 GNAL GNAO1 GNE GNG11 GNL3 GNRH1 GOLGA8A GOLGA8B GOLT1A GPAT2 GPC6 GPHN GPM6B GPR132 GPR137B GPR156 GPR157 GPR15LG GPR176 GPR19 GPR35 GPR4 GPR63 GPR68 GPRC5B GPRC5C GPSM1 GPSM2 GPX2 GPX3 GPX8 GRAMD1C GRAMD2A GRB14 GREP1 GRHL1 GRID2IP GRIK2 GRIN2D GRIN3B GRINA GRIP2 GRTP1 GSDMB GSDMD GSR GSTA4 GSTO2 GTF2H2C GXYLT2 H1-0 H1-4 H2AC13 H2AC8 H2BC11 H2BC15 H2BC21 H2BC26 H2BC4 H2BC6 H2BC7 H2BC8 H2BC9 H3C10 H3C6 H4C15 H4C4 H4C5 H4C8 HAMP HAPLN3 HAS1 HAS2 HASPIN HAUS2 HAUS8 HBEGF HCAR3 HCLS1 HDAC10 HDAC5 HECW2 HEG1 HELLS HEPHL1 HERPUD1 HES4 HHIP HID1 HJURP HLA-B HLA-C HMCN2 HMGA2 HMOX1 HNMT HNRNPA1L3 HOPX HOXB5 HOXB6 HOXC4 HOXC9 HPDL HPGD HRC HRH3 HRNR HROB HS6ST2 HSD11B1 HSD11B2 HSD17B11 HSD17B2 HSF4 HSFX4 HSP90B1 HSPA14 HSPA2 HSPA4L HSPA5 HSPA6 HSPB8 HTRA4 HVCN1 HYAL1 HYOU1 ICA1L ICAM1 ICAM5 ID1 ID2 ID3 ID4 IDH2 IDUA IFFO1 IFFO2 IFI27 IFI35 IFI44 IFI44L IFI6 IFIT1 IFIT2 IFIT3 IFITM1 IFITM10 IFNAR1 IFNAR2 IFNK IFRD2 IFT27 IGDCC4 IGFBP2 IGFBP7 IGFL1 IGFL2 IGFL3 IGFL4 IGFN1 IGSF22 IGSF23 IGSF8 IGSF9B IL10RA IL12RB1 IL12RB2 IL13RA2 IL15 IL1R2 IL1RAPL1 IL20 IL20RA IL20RB IL23A IL2RB IL2RG IL32 IL34 IL37 IL4I1 IL6 IL7 IL7R ILK IMP3 IMPA2 IMPDH2 INA INF2 ING4 INHA INHBA INO80B INPP5D INSIG1 INSL3 INSL4 INSRR INSYN1 IRF1 IRF9 IRS1 IRX3 ISG15 ISG20 ISM1 ITGA1 ITGA2 ITGA4 ITGA5 ITGA7 ITGAV ITGAX ITGB1BP2 ITGB2 ITGB3BP ITGB6 ITGB7 ITGBL1 ITLN2 ITPKA ITPKC ITPRIP ITPRIPL2 IZUMO4 JAK3 JAKMIP3 JMY KALRN KANK3 KANK4 KAZALD1 KCND1 KCNG1 KCNIP3 KCNK10 KCNK13 KCNK7 KCNMB3 KCNMB4 KCNQ3 KCNQ5 KCNS1 KCNS2 KCNT1 KCTD14 KCTD7 KDELR3 KHDRBS3 KHK KICS2 KIF11 KIF12 KIF15 KIF18B KIF1A KIF20B KIF21A KIF23 KIF24 KIF26A KIF5A KITLG KLF12 KLF15 KLF2 KLF5 KLHL13 KLHL24 KLHL4 KLK1 KLK12 KLK4 KLK7 KLRD1 KLRG2 KMO KNDC1 KNL1 KNTC1 KPLCE KREMEN1 KRT1 KRT10 KRT19 KRT2 KRT24 KRT27 KRT4 KRT75 KRT77 KRT8 KRT81 KRT84 KRT86 KRTAP13-2 KRTAP19-1 KRTAP21-2 KRTCAP2 KRTCAP3 KRTDAP KSR1 KYNU L1CAM L1TD1 L3MBTL1 LAMA2 LAMA3 LAMB1 LAMB3 LAMB4 LAMC2 LARP6 LAS1L LASP1NB LAYN LBX2 LCAT LCE1B LCE1C LCE1D LCE3A LCE3D LCE6A LCE7A LCN12 LCP1 LDB3 LEMD1 LGALS1 LGALS7 LGALS7B LGALSL LGI2 LGI4 LHX5 LIAS LIF LIFR LIG1 LIMCH1 LIMD2 LIME1 LIMS2 LIN54 LIPN LIX1L LMAN1 LMBR1L LMF1 LMNB1 LMO2 LNX1 LOC102723996 LOC102724560 LOC124906010 LONRF2 LORICRIN LOX LOXHD1 LOXL2 LPAR2 LPAR6 LPIN1 LRG1 LRGUK LRIG3 LRP4 LRPPRC LRRC2 LRRC37A3 LRRC66 LRRC73 LRRC75A LRRC75B LRRCC1 LRRIQ1 LRRN2 LRRN4CL LSMEM1 LTBP1 LTBP2 LTF LXN LY6E LY9 LY96 LYAR LYPD3 LYPD6B LZTFL1 MAB21L3 MAD2L1 MADCAM1 MAFF MAG MAGED1 MAGED2 MAGEH1 MAGT1 MAK16 MAMDC2 MANF MANSC1 MAOA MAOB MAP1A MAP1B MAP1S MAP3K7CL MAP6 MAPK11 MAPK8IP3 MARCHF3 MARCHF4 MARCKSL1 MASTL MBNL3 MCF2 MCM10 MCM2 MCM3 MCM4 MCM5 MCM6 MCM7 MCM8 MCOLN3 MCRIP1 MDGA1 ME3 MEGF10 MEGF6 MEI1 MEIS3 MELK MELTF MEOX1 MERTK MESP2 METTL8 MEX3B MGARP MGAT2 MGAT5B MGST1 MICAL1 MIEF2 MISP3 MIX23 MKI67 MKRN2OS MMD MME MMP1 MMP10 MMP12 MMP14 MMP15 MMP19 MMP2 MMP24 MMP9 MMS22L MND1 MNS1 MOB3C MPP7 MPZ MRC2 MRGPRX3 MRNIP MROH6 MRPS17 MRTO4 MSC MSH6 MSMB MSMO1 MSRB3 MST1 MSTO1 MT1F MT1G MT1H MT2A MTARC1 MTBP MTFR2 MTHFD1 MTIF2 MTSS2 MTUS1 MTUS2 MUC12 MUC15 MUC16 MUC3A MUCL1 MVD MX1 MX2 MXRA5 MYADM MYBL2 MYCBPAP MYCT1 MYDGF MYEF2 MYH15 MYL5 MYL7 MYLK MYO15B MYRF NAA15 NAALADL1 NABP1 NAF1 NALCN NANOS3 NAP1L2 NAP1L5 NAPRT NAPSA NASP NATD1 NAV3 NBEA NCAM1 NCAPD3 NCAPG NCAPG2 NCAPH NCEH1 NCKAP5L NCMAP NDC1 NDC80 NDRG4 NDUFAF4 NDUFV2 NECTIN3 NEDD4L NEDD9 NEFH NEFM NEIL1 NEIL3 NES NEU3 NEURL1 NEURL3 NEXMIF NFATC3 NFE2 NFIL3 NFIX NFKBIE NHERF1 NIBAN3 NICOL1 NID2 NIPAL4 NKAIN4 NKAPL NKD2 NKPD1 NKX1-2 NLRP3 NMNAT2 NMNAT3 NMU NOD2 NOL12 NOL4L NOLC1 NOP16 NOS3 NOTCH1 NOTCH3 NPDC1 NPIPB15 NPL NPM3 NPR1 NPR2 NPR3 NR1H3 NR2C2AP NR2E3 NR4A2 NRCAM NRG1 NRG2 NRIP3 NRK NRP1 NRP2 NT5C1B NT5E NTAN1 NTM NTN1 NTNG1 NTNG2 NTRK1 NTSR1 NUAK1 NUCB1 NUCB2 NUCLEOLIN NUDT8 NUF2 NUFIP1 NUP155 NUP160 NUP188 NUP210 NUP35 NUP37 NUP62CL NUP85 NUSAP1 NWD2 NXF3 NXPH3 NXPH4 NYAP1 OAS1 OAS2 OASL OCLN ODAD1 ODAPH OIP5 OLAH OLFML2A OLR1 OPRL1 OR3A3 ORAI2 ORC1 ORC6 OSTC OTOP3 P2RX7 P2RY1 P2RY2 P2RY6 P3H1 P4HA2 P4HA3 P4HB PA2G4 PADI2 PAEP PAICS PALD1 PALMD PAMR1 PANK1 PANX2 PAPPA2 PAPSS2 PAQR5 PARD6B PARM1 PARP10 PARP15 PAX6 PAX9 PBK PBLD PBX4 PBXIP1 PCBP3 PCDH7 PCDH9 PCDHA7 PCDHAC1 PCDHAC2 PCDHGA6 PCLAF PCNA PCOLCE PCSK1N PCSK4 PCYT1B PDCD1LG2 PDCD2L PDE1A PDE4A PDE4DIP PDE9A PDGFB PDGFRA PDIA2 PDIA3 PDIA4 PDIA6 PDIK1L PDPN PDSS1 PDZD7 PDZRN3 PEG10 PEX3 PFAS PFKFB4 PFKM PFN4 PGAP6 PGCKA1 PGGHG PGLYRP3 PGM2L1 PGM3 PGPEP1 PHF1 PHF24 PHRF1 PHYHD1 PHYHIP PID1 PIF1 PIGZ PIK3AP1 PIK3C2B PIK3C2G PIK3IP1 PIK3R3 PIK3R5 PINLYP PITPNM3 PITX1 PJVK PKD1L2 PKD1L3 PKIA PKMYT1 PKN3 PLA2G2F PLA2G3 PLA2G4A PLA2G4C PLA2G4F PLAC9 PLAU PLAUR PLB1 PLEK2 PLEKHA4 PLEKHA6 PLEKHA7 PLEKHG4 PLEKHG4B PLEKHG6 PLEKHH2 PLEKHO1 PLIN4 PLK4 PLOD2 PLPP5 PLPPR5 PLS1 PLSCR3 PLSCR4 PLXDC1 PLXNA3 PMEPA1 PMFBP1 PMP22 PNMA8A PNPLA7 PNPT1 PODXL PODXL2 POF1B POFUT2 POLA1 POLD1 POLD3 POLE2 POLH POLQ POLR1B POLR1E POLR3K POPDC1 POPDC3 POSTN POU2F2 POU2F3 POU3F1 POU5F1 PPARG PPARGC1B PPFIBP2 PPIB PPIF PPM1H PPM1K PPM1L PPM1M PPOX PPP1R14A PPP1R3G PPP2R2B PRCD PRDM8 PREX1 PRICKLE1 PRIM1 PRIM2 PRKAA2 PRKDC PRKG2 PRMT3 PRMT6 PRMT8 PRNP PROC PROX1 PRPF31 PRPH2 PRPS1 PRPS2 PRR15 PRR36 PRR9 PRRT2 PRRT4 PRRX2 PRSS22 PRSS27 PRSS51 PRTFDC1 PRUNE2 PRXL2A PRXL2B PSG2 PSMC3IP PSORS1C2 PSTPIP1 PTAFR PTGER2 PTGES PTGIR PTGS1 PTGS2 PTHLH PTPRR PTPRU PTTG1IP PTX3 PUM3 PUS7 PXDN PYROXD2 QPCT QRFPR QRICH2 QTRT1 RAB15 RAB17 RAB27B RAB33A RAB38 RAB3A RAB42 RAB43 RAB6B RAB7B RABAC1 RACGAP1 RAD18 RAD51AP1 RAD51C RAD54B RAD54L RADX RAET1E RAMP1 RANBP1 RAPGEFL1 RAPSN RARG RARRES1 RASA1 RASA3 RASEF RASGRP3 RASL10B RASL11A RASL11B RASSF9 RBBP8NL RBFOX3 RBL1 RBM24 RBP5 RBP7 RCL1 RCN3 RDH12 RDH16 RECQL4 REEP1 REPS2 RFC2 RFC3 RFC4 RFC5 RGMA RGS16 RGS18 RGS2 RGS9 RHBDL1 RHBG RHOB RHOBTB1 RHOQ RHOV RHPN1 RIBC2 RIN1 RIPK3 RIPOR3 RMI1 RMI2 RNASE7 RNASEK RNF103 RNF144B RNF175 RNF182 ROBO4 ROR1 RP1 RPF2 RPL39L RPS6KA2 RPTN RRM1 RRM2 RRP1B RRP9 RSAD2 RSRP1 RTL5 RTN2 RUBCNL RUSC2 RUVBL1 RWDD2A RYR1 RYR2 S100A7A S100P S1PR1 S1PR5 SAA1 SACK1C SALL4 SAMD14 SAMD3 SAMD9L SARAF SARM1 SATB2 SAXO3 SBNO2 SCARA3 SCARF2 SCART1 SCFD2 SCG5 SCN2A SCN8A SCNN1A SCNN1D SCPEP1 SCX SDC2 SDF2L1 SDHAF3 SDK1 SDR9C7 SEC24D SEL1L SELENBP1 SELENOK SELENOS SELPLG SEMA3A SEMA3B SEMA3C SEMA3D SEMA3G SEMA4C SEMA4D SEMA5B SEMA6A SEMA6D SEMA7A SERBP1 SERPINA3 SERPINB1 SERPINB12 SERPINB13 SERPINB2 SERPINB3 SERPINB4 SERPINE2 SERPINE3 SERPINI1 SESN1 SESTD1 SETMAR SFRP1 SFXN2 SFXN3 SFXN4 SGIP1 SGSM3 SGTB SH2D4A SH3KBP1 SH3RF3 SHANK1 SHC2 SHC4 SHF SHFL SHISA6 SHMT1 SIGIRR SIK1 SIPA1L2 SKA3 SLAMF7 SLAMF9 SLC12A7 SLC16A3 SLC16A5 SLC16A8 SLC17A5 SLC17A9 SLC19A1 SLC1A3 SLC22A1 SLC22A14 SLC22A2 SLC22A31 SLC22A4 SLC23A3 SLC24A1 SLC25A10 SLC25A18 SLC25A19 SLC25A29 SLC25A34 SLC25A5 SLC26A2 SLC26A9 SLC27A1 SLC27A2 SLC27A5 SLC27A6 SLC28A3 SLC29A1 SLC29A2 SLC2A1 SLC2A12 SLC2A6 SLC30A8 SLC33A1 SLC34A3 SLC35F4 SLC37A1 SLC38A4 SLC39A14 SLC39A2 SLC40A1 SLC41A2 SLC46A3 SLC48A1 SLC4A8 SLC4A9 SLC5A1 SLC5A11 SLC68A1 SLC6A2 SLC7A11 SLC7A2 SLC7A4 SLC7A7 SLC7A8 SLC8A1 SLC8A2 SLC8A3 SLC9A2 SLCO2A1 SLFN11 SLFN13 SLITRK6 SLURP1 SMAD6 SMAD9 SMARCA1 SMC1A SMC2 SMIM1 SMIM10L2A SMIM11 SMIM34 SMIM5 SMPDL3A SMURF2 SNAPC5 SNCA SNRPA1 SNRPD1 SNX10 SNX22 SNX9 SOCS1 SOCS2 SOCS3 SOD3 SORBS2 SORCS2 SOWAHB SOX4 SOX6 SOX7 SP140 SPACA6 SPAG5 SPARC SPATA13 SPATA31H1 SPC24 SPDEF SPDL1 SPEG SPESP1 SPHK1 SPIN2A SPIN4 SPINK1 SPINK5 SPINK7 SPIRE2 SPNS2 SPNS3 SPOCD1 SPON1 SPRED3 SPRR2A SPRR2G SPRY1 SPRY3 SPSB3 SPTBN4 SPTLC3 SPTSSB SPX SQSTM1 SRGAP3 SRMS SRPX SRRM3 SRSF1 SSPN SSR3 SSRP1 SSUH2 ST3GAL2 ST6GALNAC3 ST6GALNAC5 STAB2 STAC STARD4 STAT2 STAT5A STC1 STEAP4 STING1 STK10 STK32B STK33 STOM STOML2 STON2 STRIP2 STX19 STXBP6 SULT1A1 SULT1B1 SUN3 SUPT16H SV2A SV2B SYN1 SYNE1 SYNE2 SYNE3 SYNGAP1 SYNGR1 SYNGR3 SYNPO SYT1 SYT7 SYTL2 SYTL5 SYVN1 TAC4 TAGLN TAGLN3 TAS1R3 TAT TBC1D17 TBC1D32 TBC1D3D TBX1 TBX3 TBX6 TCAP TCEA3 TCF19 TCF20 TCHHL1 TCN1 TCOF1 TDRD5 TEAD4 TEDC2 TEK TENM4 TESK1 TEX101 TEX14 TEX22 TFAP4 TFPI TFPI2 TG TGFB2 TGFB3 TGFBR2 TGFBR3L TGM2 TGM3 TGM5 TH THBD THBS1 THEM5 THEMIS2 THTPA THY1 TIAM1 TIGD3 TIMELESS TIMM21 TIMM8A TIMP2 TIPIN TK1 TLE4 TLL1 TLL2 TLN2 TLR1 TLR2 TLR3 TLR5 TLR6 TM4SF1 TM4SF19 TM6SF1 TMC1 TMC3 TMC6 TMC8 TMED7 TMEM106A TMEM132A TMEM132B TMEM139 TMEM145 TMEM158 TMEM171 TMEM184A TMEM191C TMEM198 TMEM200A TMEM204 TMEM217 TMEM231 TMEM236 TMEM240 TMEM255B TMEM263 TMEM41B TMEM45A TMEM45B TMEM47 TMEM50B TMEM63C TMEM80 TMEM88 TMEM92 TMEM97 TMIE TMPO TMPRSS11B TMPRSS11D TMPRSS4 TMTC1 TNC TNFAIP3 TNFRSF10C TNFRSF21 TNFRSF25 TNFRSF9 TNFSF12 TNFSF15 TNIK TNIP3 TNNC1 TNNC2 TOMM40 TONSL TOP2A TOPBP1 TP53I13 TP53INP2 TPPP3 TPRG1 TRA2B TRAF1 TRAF3IP3 TRAIP TRANK1 TRAP1 TRAPPC6A TREM1 TREM2 TREML2 TRERF1 TRH TRHDE TRIAP1 TRIM17 TRIM29 TRIM34 TRIM36 TRIM46 TRIM52 TRIM63 TRIM8 TRIML2 TRIP13 TRPC7 TRPM6 TRPS1 TRPV1 TRPV3 TSEN2 TSPAN1 TSPAN13 TSPAN15 TSPYL5 TSR1 TTC22 TTC39A TTK TTLL12 TTLL7 TUBA1A TUBB3 TUBGCP4 TUBGCP5 TVP23C TWIST2 TWNK TXNDC15 TYMS UBA7 UBE2T UBE3D UCHL1 UCHL5 UCN2 UGT1A6 UHRF1 ULBP2 ULK1 UMPS UNC5A UNC5B UNG UPK1B UPK2 USH1G USH2A USP1 UTP20 UTP4 VAMP7 VARS2 VAV3 VEGFC VEPH1 VGLL3 VIM VIPR1 VNN1 VPS37D VRK1 VSIG10L VSIG8 VSNL1 VSTM2L VWF WBP1 WDFY4 WDHD1 WDR3 WDR4 WDR43 WDR62 WDR74 WDR76 WFDC2 WFDC3 WFIKKN1 WIPI1 WNK4 WNT10A WNT10B WNT5A WNT5B WNT7A WNT7B WNT9A WWTR1 XAF1 XCR1 XRCC2 XYLT1 ZBED8 ZBP1 ZBTB10 ZBTB16 ZCCHC24 ZDHHC11 ZDHHC11B ZDHHC2 ZEB1 ZFHX2 ZFHX3 ZFP14 ZFTA ZGLP1 ZGRF1 ZMYND15 ZNF10 ZNF165 ZNF367 ZNF432 ZNF469 ZNF485 ZNF488 ZNF492 ZNF620 ZNF69 ZNF708 ZNF732 ZNF750 ZNF763 ZNF770 ZNF785 ZNF804A ZNF827 ZNF836 ZNF90 ZP4 ZPLD1 ZSCAN23 ZSCAN31 ZWILCH ZWINT
